Paper: PMC10128464
Gene lists read by software from the paper's tables and supplementary files (Rummagene). Names were converted to human gene symbols, whatever the organism studied; row order is not kept.

Column: IENZ_38_2202357.nxml--Formula
Caption: Brij52, and 10.0 mg cholesterol were dissolved in 10 mL solvent mixture chloroform:methanol (2:1) (**Table 1**)  23 full factorial experimental designs; experimental runs, independent variables, and estimated responses of three loaded EMLsF1F2F3F4F5F6F7F8
Genes (6): ATP5PF, F2, F3, F5, F7, F8
